Gene lists read by software from the paper's tables and supplementary files (Rummagene). Names were converted to human gene symbols, whatever the organism studied; row order is not kept.

Genes (310): PAM ZRANB1 IGBP1 TP53I11 RAD51 TMEM61 FDFT1 KDM4D DGUOK TBC1D21 UBA2 OR4K17 MPST GBA1 KCNMA1 AIF1L CCNB1 SLC37A4 LYRM7 NFKBIA STARD5 PRDM1 SEMA3F SLC45A3 CEBPZ ZNF230 OSTF1 ABT1 VEPH1 ZNF317 CCL17 BUB3 NDUFS3 CX3CR1 USP10 PSD3 CYP2A7 FAM161B NUCB1 RPAP3 SORL1 TMED5 PRAMEF20 SACK1A RPAIN KCNQ5 COX4I1 FBXL14 PPP1R12A PRAP1 IGLL1 COX7C SNW1 CYTH2 POC5 EIF4H FLG EEF2K CBS MAD1L1 LRRC23 INPP5B SLC44A2 SSBP3 DBI TCAF2 SCYL3 HNRNPUL1 ST6GAL1 ALDOB C7 PEA15 ZDHHC18 C10orf120 DUX1 CCL19 ULK4 PMAIP1 FBXL20 INCENP CCDC28B FER1L5 DKK4 ACADM PRKACG EDDM3B MMP24 BOP1 CTPS2 KEAP1 ABHD17C RCBTB1 UBE2F MICALL1 AFAP1L1 FBXO5 SLC25A42 TTK OMP LEPROT ZNF791 DGKI OR52A5 VWA1 PTP4A3 LENG1 THSD4 CREB3L2 IFT57 GJA4 AKR1C3 HLA-DQB1 HIVEP1 EIF2AK4 BAG3 GBA3 ZNF358 NT5E KLHL36 GAPDHS TTC22 TTC3 ZFAND1 C1QL1 HOXA6 CHST9 CUL1 SARS2 CDCA8 RALBP1 SLC3A1 ZNF772 CHRD LRP1B CBY1 TMEM164 MRO MAD2L1 UGDH NUFIP2 IFNLR1 EI24 MYC PARP3 CHMP2B GON4L KRTAP9-2 BUB1B TUBB1 TRIM14 TNIP3 PRAMEF17 NOM1 PCK2 GNS COMMD5 AMBP CMKLR1 GABRD DDX55 PAIP2 ANPEP PCGF3 KNL1 LGALS1 POLR2F PSG3 HSD11B2 BUB1 SCN1A CCNF CD80 PARG CYP4B1 LAMP2 AADACL4 DONSON ZWINT MYL5 AURKA PLEKHH1 TRAF3 CYCS ORC1 RAD21 GKN2 ADH7 XRCC4 CLSPN CHRNA10 UTS2 RBBP8 DRD3 PLAA SSTR5 FJX1 MACF1 GRIK4 SNTA1 ONECUT2 TTF2 NUF2 ALG3 HAUS5 TBXA2R ATXN1 SF3A2 STAB2 NSUN6 SPRR1B MMP15 CEP72 METTL15 CHCHD4 ZNF302 COXFA4 CRY1 NCAPH2 TPRKB ROBO3 CDT1 KCNC2 GNG2 PFN2 ZNF512B SLU7 PTCD3 ZNF426 PLXNC1 C1orf94 MYCBP2 PNISR IFIT5 EPHA7 SACM1L CYP2A6 DUX5 SFTPC SYTL2 GMEB1 GRIA3 RBCK1 PGBDF NDC80 SOX14 TAF5 COX5B HMGN5 CCNK ART3 FITM1 PDE6H CCNJL ATP6V0E1 CTF1 MED7 NDUFA5 SINHCAF MAN2B1 UBTD2 GPR132 FNDC9 COX7B BIRC5 ADARB1 PLA2G2F ALOX12B GP1BA MGAT3 ADSL KCNK1 NDUFB7 SNAPIN UGT1A9 RALGAPA1 FYRD1 RRM1 ACP2 D2HGDH WDR18 RBM27 EDC3 ARSA FANCM ALDH8A1 GFER TIMP3 MDH1B CDC6 VENTX THOC1 DMWD AURKB MRPL4 PRMT2IP CASP8AP2 F10 FSCN1 LCE4A KREMEN1 C1orf198 ADAM17 DET1 DTL SP140 CRAMP1 UGT1A7 GNPDA1 ALAS1 ATP1B4
Column: mmc3.xlsx-Table_2-Table_S2_Secondary_and_tertiary_screens_MTS_and_granularity_values_used_to_generate_Fig_1C
Caption: See also Figure S1 and Tables S1 and **S2**  Table S2. Secondary and Tertiary Screens, Related to Figure 1

Paper: PMC4518499
